Paper: PMC4418472
Gene lists read by software from the paper's tables and supplementary files (Rummagene). Names were converted to human gene symbols, whatever the organism studied; row order is not kept.

Column: v1.xml-Table_7_2-Genesymbol
Genes (5): IDO1, IFNG, IFNL3, IL6, TNF
